Paper: PMC8663025
Source: Rummagene, which extracts columns of genes from supplementary tables. Genes are given as human symbols even where the study used another organism, and not in the table's order.

Column: Table_1.xlsx-Sheet1-IL32
Caption: Click here for additional data file
Genes (1930): MMP9, CFP, FCER1G, CPVL, MFNG, RASGRF2, SRGN, P2RY14, SLC7A7, IL21, HTRA4, FLT1, CXCL8, ITGAL, RTKN2, IFNE, PFDN2, SAMHD1, TMIGD2, AQP1, ANXA1, TAP2, GPC6, LIMS1, CSGALNACT2, NAP1L3, DPP8, ACKR3, KRT16, LCE3D, GBP1, HRH2, SOX17, GMIP, TNFRSF14, RAB37, BGN, ENPP3, KIR2DL4, SH2D3C, ACVR1B, OSCAR, GZMH, EMCN, RENBP, ADAMTS9, KCNK13, TLR10, MEF2C, ISG15, PSMC1, RAD23B, SLC39A2, IL11RA, JAML, TMEM170B, TRIM21, CR1L, S100A9, MRGPRF, ANGPTL2, APOL3, KLHL6, FCAR, SCARF2, CERKL, POSTN, HERPUD1, HLA-DRA, LRRC32, SLC25A45, REL, F13A1, NLRP3, FBXO6, PDCD1, LTA, SPON1, CIROZ, RHOD, IL1A, PIEZO2, PNLIPRP3, GPR171, SBNO1, COL1A1, MICAL2, CCL7, UBR1, HLA-DQA1, ADORA2A, ATE1, KLHL23, MGAT5, CLEC11A, LAMTOR2, IL6R, PDCD1LG2, ZNF80, BMPR2, ZNF366, ST3GAL5, SIGLEC10, SIGLEC5, SCARF1, GIMAP8, SLC6A12, QPRT, HLA-F, KCTD12, AGTR1, CANX, GCSAML, ENPEP, CLEC6A, ABCA8, LTC4S, GPR137B, DOK2, FCMR, PPP1R16B, ADGRF4, COL1A2, PODN, CD96, IL4I1, CYP1B1, P2RY12, LOXL3, PRELP, SPARC, TNFAIP6, SSTR3, TMEM204, MS4A4A, LY86, PEAK3, AIM2, KLRC2, OVOL1, COL6A1, GBP5, ZC3H12D, PSMD7, NFKB2, PILRA, CCL14, TNFSF15, ARSB, IL22RA1, H2AC8, NTRK1, AMPD1, PARP15, ZNF804A, RNASE6, MMP12, LST1, GZMB, LGALS9, TAPBP, MS4A6A, HSH2D, IL13RA1, TSLP, AZGP1, IRF7, ZNF827, FGF14, ETV3, ENPP2, TLR1, TLR3, KIT, CMKLR1, TNFRSF1B, SIGLEC6, MS4A1, GSDMA, HK3, MMP25, STAT5A, GJB5, AGAP2, GPR4, OAS1, PIP4K2A, CXCL3, CTSO, GZMK, TNFSF14, SP110, CD247, LPXN, COLGALT2, EP300, CTSE, ROBO4, CSF3, SNAI3, CPA3, HAVCR1, EIF2AK3, IL23R, AKAP12, FBN1, SLAMF8, IL15RA, GIPC3, MRPL55, PIK3AP1, RUNX1T1, LAMP5, DSP, SP140, CXCL5, ARHGAP6, IFNLR1, CST7, CCDC69, MAN1C1, FMNL1, MLPH, P2RY11, MAN1A1, CNRIP1, KDR, TMEM47, PDGFB, MRPL27, CLIP3, ARHGAP4, UNC13D, PLXDC1, TIMD4, PLEKHO1, PRKAR2A, GALM, CLEC1A, NRP1, RNASE1, UBD, PLD4, RASSF4, COL8A1, FAT4, GLRX, IL7R, GPR35, PSAP, BHLHE22, MMRN2, TLR7, JAM3, DNAH8, RGS1, RTP5, IL22RA2, IL5RA, LSAMP, IL17A, FCGR3A, ITGA1, HLA-DPA1, IL1RN, LRP6, RAPGEF6, FCRL4, IGDCC4, IKZF1, TXK, KLHDC10, KCNE4, ADAMTS14, CALHM5, TRABD2A, KLK7, SPOCK2, CD207, ASXL3, PRLR, GFI1, ACP5, LTB, CCR9, CXCL10, ITM2A, ADGRF5, GIMAP6, CPED1, NLRC3, FGD2, ARHGAP31, FRZB, RUNX3, HIPK3, CD3E, PBX4, IGF1, MMRN1, SULT1C2, RSAD2, CETP, MCEMP1, IL4, IFI44, ZDHHC20, MS4A2, XBP1, RIF1, FSTL3, CR2, NHSL2, CCR5, KLK9, KL, ANKRD17, CCL17, XCL1, PAM16, MAP7D1, CD40, PCDH18, SMPDL3B, KRT78, LRRC17, GGTA1, XPNPEP2, ARHGAP22, B3GAT1, IDO1, HSP90AA1, PKD2L1, F2R, PDGFRB, CD74, P2RY2, ICAM1, SIGLEC12, CD302, GIMAP2, OLR1, RCAN2, CLEC4E, MSRB3, LRCH2, CHIT1, CORO1A, KLRK1, AVPR1A, NR1H3, SPARCL1, FABP3, SLC15A3, TBC1D10C, UBXN1, IFI44L, TNFSF9, VEGFA, PSMC5, PPP1R13L, COL14A1, IRF1, ULBP1, C1orf162, ALDH3B1, SYNE1, BTN3A3, RNASE2, ISG20, HVCN1, EPCAM, CCL1, KLHL11, IFNA1, TOX, PECAM1, AQP10, CD53, TGFBRAP1, KRT14, CD3D, THBS2, ANGPTL1, LAP3, DOK5, SCML4, ITGBL1, DACT1, MR1, IPCEF1, CCDC141, OLFML3, IL9, CCL16, HIC1, TPSB2, RAET1L, COL11A1, USP12, CCL22, RAB33A, VEGFC, MAP3K2, BFSP2, HLA-DRB5, LRP1, JAKMIP1, HSD11B1, CYTIP, CTSW, TM4SF18, CELF2, SLA2, GREM1, STARD13, IL7, MYO1F, GJA4, THY1, HHLA2, CD300C, GLIPR2, DUSP16, CRLF2, FSCN1, WAS, ERAP2, GGT1, SLURP1, ATP8A1, PDE4B, NCR3, BIRC6, ITGB1, MMP3, JSRP1, ZNF683, CD8B, S100A12, ENG, VMO1, TRPV3, CLEC4D, HGF, TIMP3, LEPR, LYPD3, COL6A5, ACVR2B, TMEM176A, ACVR1, SPATA13, VPREB3, ADTRP, CTSB, SCN7A, CD209, N4BP2L1, CCL4, TMEM176B, IFI6, IFNAR2, CEACAM19, SLC24A4, FAS, FZD4, CEACAM4, KCNT2, SLC18A2, C1QB, NKG7, ART4, GIMAP7, SSC5D, DOK3, BTN3A2, CAVIN1, CD8A, CEP128, ITK, C1QA, PDE6G, STARD8, SERINC5, APOBR, ULBP2, TNFRSF4, THPO, HCST, KCNK6, BLK, CCL28, LIF, PTPRCAP, CXCL13, GFRA3, SH2B3, ADAMTS16, CDH6, FCGR2A, LEP, ARHGEF37, NTNG2, DOK6, CCL13, ADAP2, HLA-DPB1, CCL20, LAMA2, PDZK1IP1, FMNL3, PLEK, SDCBP2, FASLG, KCNN3, BMP7, IFIT3, ICAM3, LAIR2, SLIT2, IL11, HTR2A, CCR4, SEC24D, COLEC12, RFTN1, RBM38, CCR3, UBASH3A, TM6SF1, IFNAR1, PLA1A, CXCR5, VWF, ENO3, RNF180, TSHZ3, NTM, CNFN, RASSF6, LAT2, RAB39A, IL6ST, DAB2, TBCEL, KIRREL1, SERPINE1, AP3B1, RIPOR2, TENM3, NFATC2, SAMD3, MXRA8, LTBP2, THEMIS, WNT2, KCNAB2, CD1C, C1orf54, SNED1, FCGBP, LPL, NEGR1, GHR, IL12RB1, COL18A1, STRIP2, ANKRD55, FAM171B, CD226, ACTA2, RAI2, SLC2A5, TGFB3, STRN, FGF7, NCCRP1, GJA5, DDX60, IL1RAP, SLC25A53, GNGT2, NIPAL4, FGD3, CMPK2, CD36, PTGER2, TLR9, CD69, S100A8, STAC3, ALOX5, CSF2RB, ADAMTS5, DSG1, BNC2, MEOX2, HLA-DQA2, CD1B, KRT6B, E2F5, FNIP2, EDA2R, SLC1A7, DUSP4, TTBK2, VEGFB, DBH, ECSCR, TRAF1, HLA-DOB, PLCL1, CD248, DPEP1, MCOLN2, FICD, CTSK, PDE1B, ACVRL1, FLT3LG, XAF1, POU2F2, GAS7, CSF1R, HLA-DQB1, PTPRC, MINDY2, CSF3R, CSF2RA, HLA-C, INHBE, S100A7A, FGD5, BCL2L14, IL33R, CACNA2D2, PATL2, APBB1IP, B2M, CSMD2, IL16, CD200, PGM5, UBXN11, SELPLG, HLA-DMA, MMP14, TASL, ARL6IP5, NHLRC2, STK33, CXCR4, FKBP7, CD40LG, UHMK1, DCN, NOVA2, FIBIN, GNG2, VSIG4, EHD2, MFAP4, IFITM1, CREB3L1, IFNL1, PDE3B, HAMP, CCL19, USP51, ASXL2, PYHIN1, HSPA8, PREX1, TNFRSF11B, IL17B, IFITM3, PMP22, PUS10, PLA2G2D, SON, ZNF423, C3, HLA-DOA, PNMA2, RAET1G, SPNS3, OGN, BMPR1A, CDH5, NR5A2, ESAM, PSMC2, HLA-G, FLT4, IL19, TEK, IRAG2, RASGRP2, C16orf54, LIPA, AMIGO3, SCEL, RELB, EPSTI1, LRRC25, KIR3DL2, TUBB6, LTBR, SLC45A3, HDC, TNNT2, SLC8A1, ST8SIA4, MYCT1, TRIM22, NCR1, IL1R1, LAG3, RDH12, TMEM229B, IFNGR1, PRRX1, LCP2, RNF125, TIMP2, PSMC3, C1orf116, LAMA4, CYFIP2, LILRB2, SLIT3, IFNG, RFX5, CIITA, FLVCR2, ANTXR1, ZNF469, TNFSF8, CRISPLD2, CD37, FGL2, CD180, ADAM12, ICAM2, PIK3R5, ITGB2, CCR6, ACE, MAOB, JAK3, ADAM28, GPR183, SPIB, ITGA2B, ULBP3, PARP9, LSP1, NCKAP1L, TGFB1, ITGA5, ITGB3, ANK2, MGP, ADGRL4, CD58, UQCC2, FMOD, RELN, DUOXA1, ZCCHC24, CCL21, HEPH, IVL, CYSLTR2, EPO, CD84, GPR141, NFYB, DLL4, HECW2, ZEB1, IL22, SELP, KLRC4, AKNA, VAV1, CD80, PARVG, PCDH12, PLAC9, PRG2, TRANK1, CD1D, LYZ, PTGFR, ADAT1, GIMAP4, CTSG, TIE1, SLAMF6, ANXA6, NBEAL1, SNX20, HPGDS, FCGR2C, KRT1, CSF2, GJD3, GPIHBP1, ADAMDEC1, PGLYRP4, IL4R, ITGA8, TVP23A, TMEM140, TREML1, VGLL3, ST3GAL2, NLRC5, PDGFRL, PCDHGA12, NT5E, GUCY1A2, CCL3, COXFA4L3, PARP14, CMA1, EIF2A, TNFRSF1A, HEPHL1, UBE2L6, CCDC102B, TMEM26, GALNT15, TYMP, ARHGAP15, ANKRD44, DDI2, TSPAN11, MRC1, HSPA4, SUSD3, CLEC12A, IL20RA, GRAP2, GPR157, EVI2B, CLEC4A, PLCB2, NFYA, CYP27A1, LAT, FCRLA, PSMC6, LATS2, FBXL7, C7, PSMD14, ARHGAP25, CD1A, VEGFD, RAPGEF2, KMO, ARHGAP30, LAMC2, CALD1, COL4A2, CTSZ, SH2D5, FAM13C, OAS3, CTTNBP2, TNN, MNDA, IL2RA, HTRA3, BCL2A1, PSMD4, CDH11, PRTG, GZMA, ZNF660, PLEKHM3, PEAK1, TNFSF10, WIPF1, TMC8, UBA7, TMEM150B, VSIR, GHRL, COL6A6, RHOH, HERC6, NAALADL1, PLPP3, NFYC, HSPA2, ZKSCAN1, CREB1, IGSF10, IL21R, N4BP2, CD160, RHOJ, TNS3, SERPINA1, TIPE2, PDE3A, CHN1, CD2, PAK5, AHCYL2, LIG3, FAM168A, SLAMF7, IL12A, PSMB9, ADRA2A, EIF2AK2, COL5A1, PPBP, TESPA1, CNR2, GNLY, RTRAF, SIRPB2, CALB2, COL5A3, IL1R2, AFF3, ACKR1, EVPL, RAB20, TRIR, CXCR1, HYDIN, UNC5C, GBGT1, SH2D1A, TIFAB, GPR55, ZMYND15, COTL1, SKIC3, P4HA3, VSTM4, IL36G, CCL15, MED13L, CD28, CTF1, GPRIN3, SAMD9, NFKBIE, SALL2, S1PR1, FAM78A, AOC3, P2RY8, HS3ST2, SPRY1, HMGB1, CXCR2, ADAMTSL2, CD19, SULT2B1, HSPA1B, SNRPF, SELL, SPRR1A, P2RX4, TNFRSF10B, RAD54L2, GRIN3A, RTP4, C5AR1, TMEM119, PNOC, CD48, ANKRD22, RECK, IL18R1, ASRGL1, GPBAR1, ADGRD1, SMIM1, ARHGAP18, SEM1, KITLG, APOBEC3D, HLA-E, ADAMTS2, MRPS21, MMP2, CDH20, NALF1, LCP1, GPSM3, PCYOX1L, IL2RB, IFIT2, PVRIG, DOCK2, HLA-DQB2, GNA15, GZMM, ADGRG5, EDNRB, PDE1A, NOD2, MICB, RIN1, APOBEC3H, CRCT1, PDZRN3, ZNF831, MXD1, FBP1, IL6, GPR132, DOCK4, AIF1, JMY, PDIA2, TAOK1, PDGFC, FSTL1, SYTL3, CREBRF, FCER2, TNFSF4, PDGFA, CLEC3B, LILRA1, SECTM1, LUM, ECM2, CCL2, LDB2, ITGA4, ADGRE2, PPL, IFFO1, IL2RG, FAM177B, JAK2, SFTPB, STAP1, PSMD13, TPSAB1, PLXND1, PIK3CG, ITGAX, PEG3, AMH, TBXA2R, PLEKHN1, CASS4, SAMD14, BTN3A1, MEF2B, SDS, CRYBB1, ITGA9, RNF166, TNFSF12, BATF, TNFRSF13B, LMTK2, TCIRG1, CCR7, ITGB7, LGI2, CTLA4, SECISBP2L, HS3ST1, SPRR2D, PPP1R9A, DENND1C, ERAP1, NLRP12, MED13, TMEM233, GNG11, LCK, PTPN6, TPK1, COL5A2, OAS2, CHST2, ZNF620, CLEC14A, S100A2, TTC24, CXCL16, KLRD1, DCSTAMP, GCSAM, SFRP2, CACNA2D4, TNFSF13B, HEYL, ABCA6, ARHGEF15, LYVE1, SAMD9L, PSMD5, HSPA5, PML, TNIP3, GBP4, TCL1A, GATA1, CD70, FCGR1A, KCNN4, SLC11A1, GPR34, PRKCB, MX1, SPRR2G, PRAM1, MVP, VCAN, BEND5, BTLA, AKAP5, BDKRB2, JCAD, PROM1, CXCL1, CEACAM21, PPM1H, USHBP1, IL10RB, CTSL, OGFRL1, SIGLEC14, EBF2, IL18BP, ADGRE5, PRKCQ, FERMT3, SPAG4, EOMES, CD7, TCEAL7, CLIC2, H2AC11, CD27, ZFPM2, CDK15, SOWAHD, TLR8, ARHGAP45, P2RY10, TMEM156, ALOX5AP, EFTUD2, ZEB2, FUT7, VPS37D, ARRDC5, CD163, PRKAR2B, EDA, CD52, ZNF521, APOC1, GIT2, EMILIN1, TIGIT, CD68, CCNT1, ROCK2, CYBA, KLRC3, MMP1, ADA2, C2, HLA-A, GATA3, ADAMTS12, VTCN1, ZBTB10, IL24, SMAP2, DKK2, RGL1, LGMN, EMILIN2, TNF, RFXAP, BHLHA15, TRPC4AP, DHRS9, PTPRM, SNTB1, FBLN5, ACHE, INHBA, DOCK11, CAMK1, VENTX, ERN1, SOX5, F5, PADI2, MPL, SKAP1, PSMD1, TAGAP, S100A16, SIT1, DLC1, PKHD1L1, INMT, MFRP, SERPINF1, HSPA1L, NBEA, CXCL9, NECTIN3, GPR78, SHE, CARMIL2, ATP8B4, CLCF1, SIRPB1, CD34, TGFBR2, CD200R1, EIF2AK1, CLEC5A, PLVAP, GAPT, IFNGR2, PLEKHO2, MMP16, OMD, FCGR3B, CXCR6, IL17RA, RASSF3, CPZ, PSMD8, LYPD5, CISH, CLEC10A, TRIM61, ZNF671, ADPRH, CCL11, SLCO5A1, CILP, CLEC4M, SLAMF1, CD274, IL10RA, NDNF, SFN, MEI1, PSMD3, FOLR2, DAAM2, INHBB, ASAH1, FCGRT, TRAF3IP3, IL5, PSTPIP1, COL10A1, MRO, CCDC80, C3AR1, CARD11, GJB3, JCHAIN, POU2AF1, MPEG1, CD4, IGSF21, IL17RB, FOXP3, CXCL2, TIMM50, ANTXR2, CLMP, SH2D2A, IFNK, TRPV2, TNFRSF25, LILRB5, ZNF185, FCRL3, OASL, NCF1, PSME3, CX3CL1, IFNA13, PCED1B, TNFSF11, BATF3, VNN2, TSHR, LAPTM5, LIFR, KCNJ10, DENND6B, LY9, ENTPD1, BATF2, CCL18, FNBP1, AOAH, IFIH1, C6orf132, SELENBP1, LYL1, PROCR, APOBEC3G, IFI30, ZNF215, GYPC, KCNMB1, PTH1R, SPRR1B, TCN2, CX3CR1, P2RX5, NUGGC, MEDAG, ACOXL, RTN1, AEBP1, IL20RB, SIGLEC9, TAP1, PSME1, C1QTNF7, SLCO2B1, SDSL, CACNA1C, IL1B, IFNL2, CYTH4, CAMK4, EPOR, SIGLEC11, CHRNA6, HSPA12B, SDC2, CREBL2, CXCR3, ERP27, CCRL2, TGFB2, SIGLEC8, KIAA1755, ARHGAP9, ZNF835, OTOA, BICC1, CCL5, TMEM79, TFEC, NECTIN2, HPGD, CHST13, FCER1A, IRF4, STXBP6, SLC34A2, GJB2, TNFRSF17, ITGA11, MYO1G, CXCL12, FAP, CXorf65, GPR18, CLNK, ACVR2A, CDH3, SAMSN1, DERL3, CCL8, S100B, DPT, IL20, PTAFR, CCL25, RIN3, HFE, GPR82, TNFRSF10D, TNFSF13, LILRA6, ASGR2, ETV7, RGS18, DSC1, GLT8D2, SLC17A9, BEX5, ACSM5, MZB1, WARS1, FUCA1, CAV1, DOCK8, RGL4, LILRB4, TLR5, PLA2G4E, SHISAL1, EDNRA, CLEC9A, ASPN, GIMAP5, CALHM6, CDKL5, NCF4, IFI35, FLT3, FPR3, NXPE4, PTPRB, SULF1, HSPA1A, CCDC170, XCR1, IFNA2, CARD9, DMXL2, RIMKLA, PSMB10, ADAMTS10, DNAJC5B, KLRG1, LRRC15, IFI27, IL27, ERCC6L2, CASP5, ICOS, LOXL2, P2RX1, GPR15LG, RC3H2, RGPD1, SLA, CHRDL1, GPR84, GRAP, IL12RB2, TSPAN4, PIM2, PCDH17, TESC, EVI2A, IFIT5, FCRL1, PTPN22, HCK, GPR174, IL15, THBS1, HAPLN3, IL12B, SPN, LAIR1, KCNA3, CDC42SE2, CDSN, OLFML2B, PPFIA2, ACSL5, RFXANK, RIGI, KIF21B, ETS1, CCSER1, FAM25A, POMK, IL18RAP, MYO9A, CD79B, HLA-DMB, TTC16, EBF1, FHL5, SLIRP, PCOLCE, RAB42, C11orf21, TNFRSF9, FCRL6, GBP2, GGT5, P2RY13, CD3G, CXCL6, RUFY4, KIR3DL1, CD300A, PTGIS, MPP1, CNTFR, ZBP1, GPR65, IFNW1, IL3RA, TREM1, CLTB, GTF2A1, PPM1M, RASSF2, IL2, OSM, PRL, ADCYAP1, LMOD1, EFEMP2, IL18, PTPRO, AREG, LILRA2, SCIMP, ALOXE3, WFDC12, ACSS3, ZKSCAN8, PHACTR1, FPR1, NID2, HNMT, DPEP2, KIR2DL1, H2AC17, IFNB1, XKR8, PRSS27, PTPRJ, TNFRSF10C, MGAT4A, PLA2G7, LAD1, KLRB1, CIBAR2, CD22, ALPK2, CD300LF, ADGRA2, BTN2A2, TBXAS1, TRAT1, HSPA6, GPC5, EGFR, SVOPL, PSMB8, ABCD2, NOX4, MAP1LC3C, THSD7A, RGS13, CCR8, BST2, CCR10, LILRA5, PLPP7, NRXN3, JUP, PSMD6, KCNJ8, PIK3R6, ENPP4, CTSS, LGALS2, FYB1, PANX1, ARHGDIB, CCL3L1, APLNR, C19orf38, MS4A14, HAVCR2, FCRL2, GNS, DCANP1, ABI3BP, MYEF2, ABCA9, LCN10, CCL24, VCAM1, GAB3, KCND2, THEMIS2, IL9R, RCSD1, CPXM1, CHAC1, PKIB, SULT1C4, CSF1, COL6A3, PTGDR, TSPAN32, TGM1, APOL6, CILK1, XCL2, PKP3, CD72, MAGEL2, TGFBI, CLEC4G, ROR1, CYRIA, ALDH1A1, INPP5D, TLR4, ARID5A, MFAP3, FGR, CYSRT1, ADAMTS4, FCN1, P2RX7, S100A7, DENND2A, SCUBE3, MARCO, C1QC, IGLL1, CD33, HLA-B, GDF5, SGIP1, LAX1, NAIP, ST6GALNAC3, NOTCH4, IL23A, CR1, EPS8, GMFG, RUBCNL, ACTN1, CXCL11, HCLS1, HSP90AB1, BTK, CCR1, CCR2, LYN, IQGAP2, PSMD2, CD163L1, HLX, TNFRSF11A, CYSLTR1, EPS8L1, CD300LB, ZBTB32, GATA2, RAB39B, COL15A1, ADAM8, TAPBPL, NFKBID, KLRC1, PALM2AKAP2, CRYBG2, PSMC4, TYROBP, RNF222, TNFRSF6B, PLXNA4, PRF1, KIR3DL3, HMCN1, PARM1, CLOCK, CYBB, APBB2, MYO7A, LPAR4, SIRPG, PVR, COL3A1, HMSD, PLIN3, LHFPL2, SOD3, CD79A, ATP10A, OLFML1, GPR25, ACAP1, RCN3, GNG7, AQP9, COL4A1, ATP2A3, BMP2K, LCOR, CALR, MRPS12, RASL12, KIR2DS4, TTC21B, RGS5, FN1, PAG1, CD5, SDR9C7, DYSF, RPS6KA4, ABCC9, TNFRSF8, PLCB4, FERMT2, RASAL3, LHFPL6, PSMD10, PTGIR, RAET1E, RAMP3, ARRB2, CORIN, BANK1, ABI3, TREM2, S1PR4, APOC2, DCBLD1, MAP4K1, MAN1A2, APOE, UTS2, UCP2, CD93, HLA-DRB1, C4A, HSD17B14, TGFBR1, ARHGEF6, TNFRSF12A, GIMAP1, PTCRA, LDLRAD4, PLPP4, STK17B, EBI3, BHLHE41, NLRC4, GATM, FCGR2B, IRF8, MSR1, SACK1A, PSMD11, BMPR1B, UNC93B1, EGF, ISLR, MS4A7, SPI1, CD14, ENOX1, VAMP5, SYT11, LIMD2, ANO6, CLIC5, ST6GAL1, REST, PLXNC1, PTGDS, LIME1, CD86, TPSD1, ADCY4, WDFY4, KIAA1549, SLC29A3, STAB1, TNFRSF13C, PATZ1, NRROS, CHRD, IDO2, RNASE7, MITF, STAT1, PRKG1, BIN2, MBNL3, SP100, PAFAH1B2, DCHS1, RASGRP4, SEC24A, FAM107A, MET, SIGLEC7, FPR2, AMPH, PLPPR4, IL10, TPSG1, AP1S2, ITGAM, DHRS1, FKBP11, IRF9, TMEM200A, TBX21, BST1, H3C10, SGCD, OSMR, SBSN, GLIS3, FLI1, CNTF, CARD8, KIR2DL3, BMP2, FBLN2, CLIC3, VASH1, DOCK10, SLC12A3, GPR15, PSME2, IKZF3, SUCNR1, JAM2, PTPN7, RAB8B, BCL6B, APOBEC3A, DOK1, CCL23, STAT4, TMEM106A, EIF2AK4, EDAR, NMI, AMHR2, CPNE5, ADRM1, ABCB1, FCRL5, NME8, DMKN, IGSF6, INHBC, SYNDIG1, SERPING1, LY96, NCF2, NFAM1, SPRR2E, ICOSLG, KCNH2, LILRB3, IGFLR1, IFNA21, COL6A2, NCOA2, PABPC5, ITGAD, CCL26, GMPR, RARRES2, LILRB1, TNIK, FILIP1L, ST3GAL6, SIGLEC1, SARDH, CTHRC1, TUBA4A, DACT3, DIXDC1, TNFRSF18, PDGFRA, TNFSF18, FYN, TNFSF12-TNFSF13, GNAI2, VIM, KRT6A, KRT6C, ARRB1, COL12A1, RBP5, SLC10A2, MILR1, LILRA4, PLEK2, TNFRSF10A, CD1E, RASGRP3, RASSF5, TGM2, SASH3, PLCL2, IRAG1, CD244, DDR2, PARP12, PREX2, A2M, FNDC1, CD6, LATS1, SFMBT2, PDIA3, CD300E, IL13, CRTAM, ZAP70

Column: fonc-11-726701.nxml--Name
Caption: screened ( Figure 5B ), and the score of each gene was displayed in **Table 4**  Gene scores of top 10IGJ (JCHAIN)IGLL5CD79AIGLL1POU2AF1MZB1IRF4IGHV3-11IGHV3-15TNFRSF17
Genes (7): IGLL1, IRF4, CD79A, IGLL5, MZB1, TNFRSF17, POU2AF1
